Source: Rummagene, which extracts columns of genes from supplementary tables. Genes are given as human symbols even where the study used another organism, and not in the table's order.

Genes (6): BDNF, CRY1, CRY2, NTF3, PER1, PER2
Column: 12920_2021_1075_MOESM2_ESM.docx-0-gene; 12920_2021_1075_MOESM1_ESM.docx-0-gene; 12920_2021_Article_1075.nxml--Gene
Caption: Additional file 2 Table 7 Sensitivity analysis results of deleting tobacco. The results of sensitivity analysis adjusted for age, sex and alcohol use in a logistic regression model

Paper: PMC8425122
